Paper: PMC7528256
Gene lists read by software from the paper's tables and supplementary files (Rummagene). Names were converted to human gene symbols, whatever the organism studied; row order is not kept.

Column: 12864_2020_7082_MOESM3_ESM.xlsx-DEG_combinded_nofiltered-partnerRNA_gene
Caption: threshold set as fold change > 2 and p value < 0.05 (Additional file **3**)  Additional file 3
Genes (1187): AGXT2 RAI1 TTC28 ERI3 CISD2 ASAH2 DNAJB14 FOXG1 DYRK3 GARNL3 LENG9 CHRNA10 AKAP5 SSBP4 HR HOPX CHID1 BAZ1A XIRP1 OSBPL6 COL24A1 STEAP1 KRT5 GPR33 CBX1 BTBD6 PABIR2 SLC25A42 ZNF202 CPQ PHF8 DDA1 TIGD4 CMIP SARDH CWF19L2 VWA5B2 TUBGCP4 PDZD8 SNTB2 CCDC149 RPN1 ANO5 HHIPL1 PCDH7 DNAJB6 PRM3 CRYBG3 G3BP1 CHD1L PLEKHA8 GPR20 UBE2K RTL1 BTG2 KIAA1549L ARID1A SART1 PTRH2 SLC4A4 MAP3K1 ARFGEF2 ZNF180 SERPINE3 CDKN1B ZNF30 GNPDA2 SNRPN LASP1 DSG3 IL33 ZBTB6 ZCWPW2 TRIM38 SPG7 ASCC1 SEMA3F ZNF582 OSGIN2 KCNB2 CCBE1 CCR4 ZSWIM4 SRRM5 TMTC4 FER AGXT SRSF2 ASZ1 FAM135A SNRPA1 RNF41 ZCCHC18 TNFRSF11A CHP1 LMBRD1 LIPG POU3F1 CPSF1 CDYL MARS2 CHST11 PRKCI NR1I3 NUP93 RAB3IP NAGK TRAPPC4 DRAXIN GATB FAAH EXOC8 SLC9A8 GMDS ZNF322 CCNT1 PTCH2 POPDC1 MBP FST GPD1 PRPF38B ECHS1 TMEM140 SLC6A12 MPL RMI1 ABHD16B TNFSF8 CHD9 SLC7A4 SLC7A6OS RBM20 KCTD15 PPCS SCYL1 ENOX2 U2AF2 NEMF CNOT12 KLK4 OSGEPL1 GTF2E2 GSX2 TEX14 WDR33 ARHGAP27 GXYLT1 MAPK7 CAVIN3 GTSE1 ZNF181 PPP4R1 ARMCX5 EP400 MECOM ZNF275 ARL6 POLDIP3 HEPHL1 EI24 HES2 MAZ PLCL2 TMEM132D TENT5D JAK1 PEX5L TRIM27 PHLDA1 AGPAT2 SNTA1 CRYBG2 TCHH PHF19 CTNNB1 LIN28A CHCHD1 IRF6 CCND1 SKP2 CMTM6 CCDC18 DENND5B SLC37A1 RAB30 PAQR3 ASF1B ABCG2 ZC4H2 EPHA7 GYG2 PALLD DAAM2 TRIM31 GALNT6 MPPE1 ENDOV CAMTA2 CPM RNASE2 POLM PRMT9 CIRBP TBX20 ZMYM4 CSMD3 TSPAN12 ACSM5 ARMCX2 EVA1A RO60 IL37 DNAH7 RIBC1 ATF2 HSPB1 DZIP1 BHLHE41 DMPK AMBRA1 SKAP1 OTUD6B CDC42BPA KIAA0040 CACNA1A SRSF6 MYRFL HOXC10 DCDC1 DHRSX HSPA9 TTC7B SRMS TLE2 ARID1B SLC16A14 RICTOR FNBP1 USP35 CRADD CACNB2 MSC TRIM36 NMNAT2 DIP2A ABTB1 MEGF8 TNC KPNB1 GPR108 SPRR4 SPIDR FNDC3B GPRC5D CCDC17 FTO UBE2I LIPN ZCCHC14 TGIF1 CHD4 ANKRD55 AGAP1 ZSCAN29 SLBP JADE2 KIFC2 CDR2L LCOR DENND6A KLF12 TTC1 SRGAP2 SLC34A2 PTMA HOXC4 POC5 SAMM50 DCUN1D2 ZNF282 RGMB VPS53 CCDC51 SKAP2 GNA14 DOCK7 DISC1 HAO1 DLGAP1 OTUD7A NAV2 CAPNS1 KNG1 CNRIP1 PARD6B RPL15 EPS8L2 PTPN4 SHROOM2 NR2F2 NME1 MAGI3 USP46 SLC24A3 TTC32 ERC1 PLCXD1 RXRA KMT2A HOXB3 GRK6 POU2F3 OSBPL10 LKAAEAR1 UBE2N CCDC121 NLGN2 AFTPH UCP3 TRPM5 ESRP1 DENND2D PLAUR KCNMB2 PUDP ZCCHC13 KANK4 SLC16A12 PNPT1 SPTY2D1 CASKIN1 DUSP10 CHDH CITED1 ZBTB12 BUB1B SCAND3 PCED1B EXOC3L2 RAB2A ZNF503 NTN1 PIK3CB ZNF366 TATDN3 ASMTL ST6GALNAC2 ACTL6B JCAD SEC62 NUDT15 SET ADD1 BIRC2 AGFG1 UROS GPR157 EFS DMC1 HOXD1 CACNA2D3 MORC2 CCL27 LAG3 CCNC EFCAB5 NUP160 RGS1 GPCPD1 NACC2 ARHGEF5 ZNF428 NOTCH2 ZBTB16 FLI1 DNAH12 KLHL4 DUSP9 GPR180 TET1 PPP1CC NQO2 PDE4D COL1A1 MYOZ3 ANKRD11 AADACL3 DIO2 PRKAR1B CCDC122 NPAS2 SLIT3 MRPS25 SLC19A3 SMIM14 LMTK1 AASDHPPT USP22 PLEC MAPK8IP1 RIPOR1 POLA1 CARNMT1 ERI2 PACRG PPEF2 ALAS1 AK4 SIK3 TMEM174 KLHL1 PKD1 EHHADH PSMG2 WDFY3 MAP2K1 MAF CAND1 ZNFX1 HEATR6 INTS10 RAD21L1 DMD NTRK2 HRH2 ETHE1 IKZF2 SFRP1 ATP6V0A1 UBE2T TMEM9 TAMM41 EPHB6 LY6D CDH15 VAV2 LRP2 PEMT PCOLCE R3HDM1 TLE3 LNPEP SGPP1 S1PR5 FAM161B CCDC8 BOD1 SETDB1 UGT8 ATP6V1G1 GLRX5 SLC3A2 GPC5 CIDEB FLYWCH2 DEFB123 PDZD2 MLEC PGAP3 LY96 VWC2 PPP3CC TTLL5 LSM4 FOCAD SLC35G2 ZNF404 CHD2 SLC7A2 EMX2 NLRP5 KLHL7 TCHP ESR1 EPSTI1 PKMYT1 PAXBP1 ERICH4 DPH7 PDGFB CHST7 OLIG2 SKA3 TOMM22 VAPB MRPS6 DNAL1 UBE3D ADGRL1 ATP2A2 PACS2 NUMB GCK CERCAM MAPK15 EIPR1 CLXN PSMD13 RFX2 DAD1 CTNND1 VWF DLG1 COLEC12 LRRC1 LMOD1 SMTN RPS6KA3 TMEM231 RAB33B HNRNPH3 IL7 MCC ALG6 CFAP57 BNC2 BCL2L2 SERP1 LRRC3C RPLP0 WBP4 TNFRSF1A SIRT3 EPHB4 MMS22L HEPACAM RCOR3 TMEM80 DLEC1 MON1B DDAH1 IGFBP7 ATG16L2 ATP5F1A ECHDC3 ZFYVE27 SLC35C1 RNF112 ANKS1A CSRP2 VCPKMT PARP12 AGAP2 DTX4 CDC5L HDLBP CEP43 RNF220 TRERF1 VPS45 TSC22D1 GALNT18 RBBP8 UTP20 TMEM18 ZNF132 ADAMTS1 CHORDC1 MYBL2 MAP3K7CL SNX18 RSBN1L CSGALNACT1 MEF2D TOMM7 GPT2 CLN6 SLC16A4 IFT22 ZFP28 RAB11FIP4 PDIK1L C1QTNF2 CCAR2 GCN1 VSIG8 SH2D6 RNF39 KIAA1217 GGACT FZD4 NKD1 CASD1 ZC2HC1C PRCD ITPR1 RIPK2 ZNF648 SHISA2 MEIOB RORA UEVLD OAF AZGP1 HHIP TIGD2 TMEM65 ABCB7 PER3 INO80D MLH1 LPL ATXN1 LRFN2 CFL2 CHD8 NUCKS1 MFSD12 HAPLN3 EDEM3 PUM3 TSKU PSMD1 RB1CC1 OTUD4 RHEB ZNF469 ENPP2 SUDS3 GLCCI1 H3-3B PLTP SLPI MAP4K4 CDH13 CADM4 RNF207 APAF1 F8 RPS9 BBS2 ST3GAL1 KCNH1 PUS10 NLGN1 PPP1R3E HOXD11 KALRN PEBP4 EML1 NLRC3 ANO10 STX8 GTF3C3 PTHLH PHTF1 ADGRB3 CYSLTR1 GSAP CTBP1 PPP1R12B SLC5A9 PTPRO ALDH1A3 DBP VSIG4 DENND1A PLEKHA6 PCGF3 PPARA GATAD1 LHX9 ZNF710 FRMD8 SH3D19 EFEMP2 SLC6A6 RBM45 FARP2 SFPQ ZFP57 ITGB7 PHKG1 ALDH3A1 YPEL5 BCL2A1 SULF2 TRABD2B BEGAIN SNAPC3 LPGAT1 ZDHHC12 AKNAD1 TGFBR3 TRIM72 IVL ZNHIT6 FOXP4 SMIM10 FBXW4 ZNF81 DCST2 HES6 PPIP5K2 LRP1B PSMD12 GPM6B DIO3 NAF1 MAPK1 CSPG4 CDIP1 SRSF1 FBXO17 SSU72 XRCC5 SEL1L2 CCDC60 SLC35B3 KLHL12 HSP90AB1 SCN4A OSBPL1A SLC25A41 COMMD3 ATP11B BCR ZFP64 CRPPA SESTD1 SCUBE2 CERS1 CALN1 ANKMY1 LRP5 RIMKLB WDR74 CR2 SLCO5A1 DLX4 SOCS6 GRHPR TRPM8 AMPD3 MIPEP RIPK4 BMP2K KIAA1586 BCAR1 TFIP11 RCAN3 TMEM41A RGS6 ZFAND5 EIF4B KLHL9 TMTC1 NLRP14 CCSAP ST6GAL1 IL17B TNIK NMB CNOT3 RCCD1 ANXA11 ZSCAN20 PLAC1 DIPK1B HEATR5B SDR42E2 SLC25A44 GPRC5C PPP3R1 COL5A1 MMP16 BACH1 MZF1 FADD NUP50 SRRD SYT16 EIF3B LRRC75A SYNCRIP HACD2 COLGALT2 MYL10 BRF2 TNFAIP6 HMG20A S100A2 GPR85 ZNF25 S100A11 PEX12 ERAP2 SLC35D2 SPIN1 PCDHB6 SV2C RNF17 SPON2 ZNF438 DCAF1 RSAD2 ASPG ZDHHC21 DEUP1 ITCH NID2 TFG MGAT1 NUBP2 HOXC13 ENTREP3 UBOX5 PCF11 SLC30A1 SNRNP70 IRX6 UPK2 BLCAP SLC41A3 ETV1 YIPF6 ATN1 NAIF1 SDHAF4 FGD1 MAP6 CD163 PAK1IP1 SLC22A23 TEKT5 CCDC85A SLC7A14 TPRA1 ZNF516 IRX4 SMIM1 SUPT3H NPTXR CLTRN TMEM154 SMAD6 HMGN4 RIN2 CCNL2 KRT82 GOLM2 SNX9 SYNGAP1 MCF2L2 LRRC41 ADCK1 EMP1 NPTN CCDC106 TGFBR3L CTSC EP300 SCD5 TAF7 FBH1 HAUS3 KLF15 DTNB THADA SDC1 RUVBL1 LARS2 NOTCH1 BCL2 ADRA2B TMEM42 FBXL19 FBXO31 TP53I13 BRF1 CARMIL1 CAMSAP2 ADCK2 SEC14L1 DUSP23 ZBTB38 KCTD20 CCDC12 STAT6 UTP15 EPB41L4A SLC19A2 MCTP1 JADE1 ITGA11 LPP MAFK HAND2 MTDH PXN FBXL15 SSC4D LIN7C TPM1 TRIM17 KLHL32 ITPKB FKBP8 ELL MED17 NUDT16L1 MEGF11 RAB42 GPC1 EIF2D ATP2C2 PIK3R6 FXN MIDEAS TEK ENSA DPP10 BARX2 SGPL1 PFKP PSMD6 MKNK2 TNIP2 SCUBE1 MTA1 ADI1 ORMDL3 ULK4 RTL5 KCNAB3 DMAP1 SLC2A8 KLHL6 DR1 TAL1 ZNRF3 CLN8 SERTAD2 ALDH1L2 CNTLN ZNF236 GNL3L RIBC2 CCDC170 NALF1 DCTN6 FGFRL1 MFAP3L TDP1 CATSPERD NXPH1 ZHX3 TRNAU1AP SCGB1A1 TNNC1 THAP9 OPLAH DYNC1I1 UBTF ATE1 KIF9 SUCLA2 BOLA2B AADAT TCEAL4 SYTL3 MYADM RD3 THOC7 PPFIA3 MTMR12 PIM1 NMD3 GULP1 KLK11 WDR46 GASK1B MYO1G C1QTNF5 PPM1D RHPN2 KLF6 MKLN1 KLK6 MDH1 ZNF436 COQ7 NYNRIN TENT5B PTPN22 SERTAD4 PHACTR4 RXFP2 S100A6 CDIPT UMPS CEACAM19 RNF121 IRX5 RGMA ZYG11B PCMTD2 TOR3A RACK1 ITGAV MANF ACIN1 PNPLA4 PTPRA RHOF MED13L PELO NPHP1 CCDC82 FSTL3 MYO10 ST3GAL2 HOXA2 MBD5 TMEM109 TTC14 GAREM2 GSE1 SLC30A3 HAS2 FBXW11 SMIM17 C5 PRKCH CRACR2B GCNT1 CCDC97 ENOSF1 RNF139 GMEB1 FAM20C ACTRT2 TRAF3IP2 TNFSF12 ANKRD33 EXOSC4 MACROD2 NLRC4 SP2 SLC46A3 ZNF143 PSIP1 NFIB GALNTL6 TBX3 IGHMBP2 PFKFB1 BDH1 RAB8B TMEM67 CLMN HUS1 PPM1F NKX6-1 PRSS2 MSH2 PRR11 DGKB ZBTB37 HUNK KREMEN2 TOPORS SLC6A2 RPL36AL YPEL4 CNOT2 JRKL TTK YTHDC2 GNA13 NAA11 MAPKAP1 CRLF2 IL4R NEGR1 LY6E SLC24A5 NOS3 PAQR8 JRK ARHGAP24 ANKRD13A PRR16 SLC27A5 FRY GATD1 TBC1D1 SLC4A1AP SACK1A PLIN4 KIFBP WDR25 CD34 KLHL27 NAB2 PRPF18 PYCR2 PROSER2 POC1A NARF MPHOSPH8 BMP8A PALMD C8G TMCO1 KIAA1614 MTCL1 CREBRF PTP4A1 KMT2E GPSM1 RHBG TLN2 F11R SIVA1 NEURL1 PDPR PDZRN3 ZNF214 PARVG PRR3 ZNF584 TMEM128 SRI MFSD2B COIL MAFB PPARGC1A STARD7 PRMT1 ARMC12 ZNF467 ITGA2 FAM168A ECHDC1 YTHDF3 BFSP1 TACC1 IFRD1 CDC123 RGS21 MAG SLC35D4 IRX1 LIPI TAC4 MAP3K10 GNPDA1 IGFN1 MED20 PDE6B GAPDHS CHCHD7 NAMPT ARMC8 CLIP2 COL21A1 AFF3 CCT8 ATG101 TAL2 EFHD2 PSD2 PCBP1 MCMDC2 SFT2D3 IL1R1 PDK1 ZNF674 NUDT3 PRIM2 PDCD6IP NPAS3 AGPS ZAP70 EMC10 SMC1A ZBTB21 TTLL10 DUSP8 ZNF184 WDR11 CSN2 EFHD1 EHD1 RERG

Column: 12864_2020_Article_7082.nxml--Partner_gene
Caption: In the above section, the sequence conservation of the **1**  Information of DELs aligned with numerous lncRNA sequences of cashmere goatGPRC5DTMEM231ASAH2BACH1EMX2FERGPR157ISPDLIPGLOC102274179OAFCOLEC12LOC102267365
Genes (11): OAF TMEM231 GPRC5D LIPG EMX2 BACH1 COLEC12 CRPPA FER ASAH2 GPR157

Column: 12864_2020_7082_MOESM4_ESM.xlsx-Sheet1-partnerRNA_gene
Caption: the present data with our previous mRNA data on the HFs cycle in yak [**4**]  Additional file 4
Genes (64): TNFSF12 CRPPA LIPG KLK6 GPRC5D RNF39 DLX4 ENPP2 HSPB1 CRYBG3 TCHH KLF6 CHST7 SLC46A3 ZSWIM4 FAM135A MYADM TMEM231 ZCCHC14 ITCH NOS3 EMX2 SPRR4 CLN8 POLM HSP90AB1 KREMEN2 BACH1 SLC30A1 OAF BNC2 PAQR8 TSPAN12 GSX2 SRMS GPR157 MAPK15 BDH1 NAV2 GNPDA2 HES2 RICTOR FSTL3 ADGRL1 LNPEP HOXC13 PKMYT1 MYO10 HOXB3 ERAP2 DBP ASAH2 BEGAIN PLIN4 CREBRF ERC1 CFL2 FER NKD1 SLC22A23 SKA3 COLEC12 CDH13 SFRP1
